Gene lists read by software from the paper's tables and supplementary files (Rummagene). Names were converted to human gene symbols, whatever the organism studied; row order is not kept.

Genes (12): CD34, DDX49, GPR3, HP, KCMF1, NALF2, NANOG, PTGER3, SCRIB, SMPD1, SOX2, TMX2
Column: bctt-7-183.nxml--Gene
Caption: exclude those that amplified undesired genes. The sequences of the primers are presented in **Table 1**  Primer pairs used in qPCR analysis18S rRNANANOGOCT3/4SOX2CD34HPSMPD1SCRIBKCMF1FAM155BPTGER3GPR3TMX2DDX49

Paper: PMC4507490
